Paper: PMC4071346
Source: Rummagene, which extracts columns of genes from supplementary tables. Genes are given as human symbols even where the study used another organism, and not in the table's order.

Column: 1559-0275-11-24-S1.xls-Table_S2-Unnamed_2
Caption: For protein identification **1**  Additional file 1: Table S1The list of peptides identified in MS/MS analyses with estimated FDR = 0.01. Table S2. The list of identified proteins together with their MS/MS-related details. SCORE - MascotScore; PEPT# - number of peptides assigned to protein. Proteins matching to the same sets of peptides were grouped into unique clusters and presented as single rows of the table. Table S3. List of identified core histone-derived peptides. Table S4. List of identified postranslational modification sites core histone proteins. Site-modification combinations not present in PhopshoSitePlus and/or Histome databases are marked in red. Table S5. Clinical characteristics and histopathology of the tissue samples used in a study  Click here for file
Genes (487): SRP14, NDUFS6, REG3A, TPPP3, SELENOH, CRIP2, H2AC21, RAD9B, CHMP4A, LCP2, RPS6, ATP5ME, KRT14, ATP5IF1, RNASE4, HMGN4, KRT7, KRT2, CFL1, MYLK, MDH2, RPL30, NDUFA2, SNU13, ALB, COX5B, HNRNPC, ALYREF, ARPC5, LRRC59, GPNMB, RPS21, APOH, MRPL42, FKBP2, RPL36, BUD31, DCD, DNAJC19, COX6B1, SH3BGRL3, VTN, SRP9, TFF3, PLA2G1B, KRT6B, MYCBP, PBK, GDI2, HBD, HMGB1, KRT19, C19orf53, KRT82, CDK2AP1, SLC45A1, RPL14, RPS4X, INO80, SARNP, RPS7, BID, H2AX, LSM4, MRPS17, ATP5MK, LGALS1, WNT3A, RPL35, EHD2, CAVIN1, RPL21, TLN1, SAA4, VIM, CSRP1, PKP1, BANF1, CD2AP, KRT4, DEFA6, DEFA5, TCEA1, MNDA, TTN, GNG12, RPS15, PRSS3, SERPINA3, FTH1, RPL18, SLIRP, PLA2G2A, TGM3, KRT73, HINT2, H3C15, FABP5, RPS24, ATP5PO, MRPL12, RPS10, MRPS18A, TPI1, RPL38, PTBP1, PCBP1, ARG1, PRDX5, PYM1, TBCA, ATP5MF, TPM1, MRPS31, FUS, SCP2, HMGB2, SNRPD3, ATP5PF, ERH, RPL34, CYCS, LYZ, CTNNA1, HNRNPU, SERPINC1, RPS14, H2AC18, CC2D1A, CETN2, MCEE, SNRPE, GNG2, RPS27L, RPS25, NPM1, EPX, S100A8, RPL29, VASP, LCN1, KHDRBS1, FGA, KRT6A, H2BC11, MICOS13, RPS27, HNRNPM, S100A6, RNASE3, SUMO2, S100A13, HIGD1A, DEK, JUP, PTMS, KPLCE, ENY2, KRT9, SERPING1, KRT16, HRNR, S100A11, MRPL33, FIS1, MRPS11, CNPY2, AZGP1, PFN1, RPL17, H2BC5, MRPL32, CHMP4B, KGD4, CMC2, RALY, COX7C, EIF5A, POLR2K, RETN, RPL7A, EIF3G, CTSG, AHNAK, RPL12, CASP14, SERPINB3, KRT10, RPS13, MAX, NDUFAF3, MAP4, KRT8, PSAP, CALM1, CHCHD1, COX7A2, TPM2, HMGA1, GNG5, PRG3, RPL28, KRT1, TF, CHCHD2, NDUFB1, TTR, LGALS4, AKAP13, RPS20, RPS16, RPL23, TIMM9, ATP5MJ, NDUFA5, FXYD3, CALD1, COL14A1, LBR, DRAP1, S100A12, S100A14, FABP1, NDUFS5, PIGR, FLG2, SH3BGRL, KRT72, RPL18A, RPS18, CISD3, H3C1, NOLC1, LASP1, DCTN2, RPS15A, COX5A, PDLIM3, COA3, HMGB3, ACADVL, RPS28, RPL6, RPL22, ANXA2, NOL4, MIX23, HNRNPK, UBE2L3, CBX3, DPY30, RPL13, TXN2, APOA1, RPL11, MRPS18C, MANF, HMGN1, COA5, RSU1, PSME2, ZNF207, S100A9, KRT80, SAP18, NDUFA7, ANG, HIGD2A, SNRPD1, RPS23, MATR3, MRPL52, MACROH2A1, LTF, SNRPD2, HINT1, PDIA4, CHCHD7, SERBP1, LGALS3, NACA, H2AC6, H2BC13, GM2A, PTMA, MFAP5, HP, DES, SNRPC, EIF1, KRT75, DECR1, S100P, DYNLT1, EZR, PRDX1, HDGFL3, KRT15, PIN4, PAM16, GAPDH, RPLP2, LALBA, RPLP1, SSBP1, FKBP1A, MRPL53, SUB1, S100A16, KRT31, H2BC21, MRPL43, H2BC9, RPL27, CMC1, TIMM13, TPPP, HCLS1, BTF3L4, LYRM7, MRPL27, CLTB, ABRACL, PRDX2, CCL21, BTF3, CHMP2A, MAPRE1, RPS29, KRT5, DSP, SERF2, NLN, LAMTOR3, REG1A, RPL31, TXN, MRPL14, CRIP1, CSTA, RPS3, H1-5, VCL, CAMP, FAU, TMSB10, DYNLRB1, PPIB, RBMX, NUMA1, B2M, APOC2, SH3BGRL2, MRPS6, H3-3A, AZU1, SF3B6, MYL6, TAX1BP3, KRT79, RPS3A, ANXA1, RPS26, PFDN5, OGN, PRG2, CDH1, CNN1, H1-10, NME2, TAGLN2, RPL37A, RPS12, S100A10, MRPL55, KRT17, TIMM10, TIMM10B, MRPL57, APOA2, PRDX3, PDLIM5, NOP10, RPL36AL, H1-0, PDZD11, MRPS16, UQCR10, LAMTOR5, HSPD1, PIP, COX6C, RPL27A, HSBP1, NDUFV3, MRPL30, UBA52, HAL, PDCD5, FKBP3, KRT6C, SERPINB12, FAM162A, NDUFA8, MYL9, AGR2, HDGF, RPS19, CHMP1B, CALML5, TAGLN, COXFA4L3, KRT13, UQCRH, TIMCC, APOC3, MCTS1, ELANE, H2BC17, PRTN3, KRT78, SOD1, RPS27A, CTSD, MRPL34, HSPB1, DCHS2, COX6A1, ZG16, ASAH1, AIF1, MDK, S100A4, PF4, HSPE1, RPL24, TMA7, PPIA, ATP5F1D, LACRT, TXNDC5, CWC15, KRT3, CSTB, C3, SERPINH1, RPL35A, ABCB7, PTK2, RPL23A, MRPS33, MRPS12, YBX1, SBSN, FGG, KRT23, CAT, FLG, CPSF7, RPL32, TIMM8A, KPRP, HMGN2, RNASE2, RPS11, G3BP1, DSC1, LMNA, KRT77, CISD1, EDF1, SRP19, PDLIM7, ENO1, DBI, FLNA, SYNPO2, FGB, S100A7, HBA1, CIRBP, COA6, H4C1, DSG1, ZG16B, HBB, H1-4
